Gene lists read by software from the paper's tables and supplementary files (Rummagene). Names were converted to human gene symbols, whatever the organism studied; row order is not kept.

Genes (11): ATP5PF, F10, F11, F12, F2, F3, F5, F7, F8, F9, MAMLD1
Column: pharmaceutics-15-01442.nxml--Formulation
Caption: The formulations were prepared by solvent evaporation method as per **Table 1**  Composition of tacrolimus CAD and ASD formulationsF1F2F3F4F5F6F7F8F9F10F11F12F13F14F15F16F17F18

Paper: PMC10224275
